Paper: PMC5355667
Source: Rummagene, which extracts columns of genes from supplementary tables. Genes are given as human symbols even where the study used another organism, and not in the table's order.

Column: mmr-15-01-0249.nxml--Gene_ID
Caption: a negative association with the above 22 miRNAs were analyzed and are presented in **Table I**  Differentially expressed miRNA and predicted targetsCCL5ELAVL3SLA2ZFP36L1HSF5RAB39BRGS21ANKS4BEN2LIMD2GP1BAHOXB13DPCR1SORL1IFNGDSELPDK4SH3BGRL2LRCH2RNASEH2BFAM155ASCDVNN2
Genes (23): ANKS4B, CCL5, DSEL, ELAVL3, EN2, GP1BA, HOXB13, HSF5, IFNG, LIMD2, LRCH2, MUCL3, NALF1, PDK4, RAB39B, RGS21, RNASEH2B, SCD, SH3BGRL2, SLA2, SORL1, VNN2, ZFP36L1
